Paper: PMC5521104
Gene lists read by software from the paper's tables and supplementary files (Rummagene). Names were converted to human gene symbols, whatever the organism studied; row order is not kept.

Column: 12957_2017_1194_MOESM5_ESM.xls-up_mRNA-GeneSymbol
Caption: be significantly differentially expressed in sub-lethally heat-treated HCC cells (foldchange >2.0, p (Corr) < 0.0**5**  Significantly differentially expressed lncRNAs and mRNAs. (XLS 2545 kb)
Genes (237): ABAT ABCD1 ABHD17A ACOX2 ACSL4 ADAM11 ADAM32 AIFM3 ALS2CL AMT ANAPC10 AP5S1 APBB3 ARC ASPSCR1 ATAD3B ATP2C1 ATP5MC1 AVPI1 B3GALNT2 BAIAP2 BAIAP3 BAK1 BBLN BCAR1 BCL2A1 BET1L BMP1 BOLA3 BSND BSX C19orf73 C1QTNF6 C22orf31 CALY CARD9 CATSPERH CATSPERQ CBFA2T3 CCDC61 CCDC7 CCDC80 CCER2 CDK15 CEMP1 CENPI CIAO3 CIMAP1B CLDN9 COL11A2 COL23A1 COMMD1 CROCC CRTC1 CST1 CST2 CTSG CYP1B1 CYP26C1 DCAF15 DDAH1 DDC DDX51 DIO3 DMKN DNAJB2 DOCK7 DPM2 DRC7 DUSP8 ECSIT EIF6 ELAPOR1 ELOB EME2 EMILIN1 EN2 ENTREP1 ERBIN ERVMER34-1 EXPH5 FAM25A FBXO25 FCMR FERD3L FGD4 FLNA FNDC3B FOSB GADD45B GATD1 GRIN1 GSG1 H2AX H2BC1 H4C1 H4C4 HAMP HBA2 HBQ1 HCK HES7 HOXA10 HSPA6 HSPG2 HYI IFITM5 IKZF2 IQCN IRF7 ISLR KATNB1 KIFC2 KREMEN1 KRT35 L3HYPDH LENG8 LIN37 LIPT2 MAD2L2 MAMDC4 MAP1LC3A MATN1 MC1R MEA1 MELTF MOCS1 MROH1 MRPL4 MRPL43 MRPL49 MST1 MT1B MT1F MTG1 MYH14 MYO15B NANOS2 NEXN NKX2-5 NOS3 NUS1 OFD1 OGFOD2 OMP OR5AS1 OR6T1 OSM OVGP1 PAM16 PAPLN PATJ PDLIM2 PDZK1IP1 PEMT PEX1 PFDN4 PGGHG PI4KA PKD1 PLA2G4F PLEC POLQ PPA2 PRKCG PRSS57 PSMB11 PTPRK PYY RBAK RBAK-RBAKDN RBM15 RFX8 RHBDD3 RHBG RLN3 RNASE7 RNF123 RNF207 ROBO3 RPL18A RPL28 RPL39 RPL7 RPS2 RPS9 RUFY4 SAMD4A SANBR SBNO1 SCNM1 SCUBE1 SELENOM SFI1 SGF29 SH2D5 SHROOM4 SLC22A7 SLC34A1 SLC39A7 SLC67A1 SLC6A18 SLC6A19 SMG1 SMIM29 SMYD3 SNAI1 SPINK7 ST3GAL3 STAC3 SYCE1L SZT2 TCTA TEKTIP1 TFPT THBS1 TMC4 TMC8 TMEM191B TMEM210 TMEM50B TPR TRAK1 TRMT61A TTC16 UFSP1 UHRF2 USE1 UTF1 VAC14 VGLL3 VPS51 WDR87 XPR1 ZC3HAV1 ZNF224 ZNF585B

Column: 12957_2017_1194_MOESM5_ESM.xls-down_mRNA-GeneSymbol
Caption: be significantly differentially expressed in sub-lethally heat-treated HCC cells (foldchange >2.0, p (Corr) < 0.0**5**  Significantly differentially expressed lncRNAs and mRNAs. (XLS 2545 kb)
Genes (1003): AAK1 ABCF2 ABCG1 ABHD6 ABLIM3 ACAA2 ACLY ACOT13 ACOT9 ACTN4 ADAR ADARB1 ADAT1 ADI1 ADIPOR1 ADSL AFAP1L1 AGAP1 AGK AHNAK2 AK2 AK6 AKIRIN1 AKR1C1 AKR1C3 AKR1C4 ALDH18A1 ALDH1A1 ALDH3A2 ALDH6A1 ALDH9A1 ALG5 ALKBH3 AMBRA1 AMD1 AMFR ANGEL1 ANKRD36B ANKRD37 ANKS6 ANKZF1 ANP32B ANXA7 AP3S1 APH1B API5 APTX ARHGAP17 ARHGEF10 ARHGEF11 ARHGEF2 ARID1A ARL4A ARL6IP1 ARL6IP5 ARL6IP6 ARMC10 ARMCX6 ARPC1A ASB3 ATF3 ATG12 ATIC ATP1A1 ATP1A4 ATP1B3 ATP5MC3 ATP5PB ATP6V1C1 ATRIP ATXN1L ATXN2 ATXN7 ATXN7L3B AVL9 AXL B4GALT1 BAMBI BAZ2A BCAR3 BCL9 BCOR BCR BICRA BIN3 BKGD BLCAP BLOC1S2 BLTP2 BLZF1 BMF BMP2 BNIP1 BPNT1 BRAP BRD1 BRD3 BRD4 BSDC1 BTBD10 BTG1 C10orf71 C11orf58 C11orf86 C14orf93 C19orf12 C1GALT1C1 C1QBP C1S C1orf115 C22orf39 C2orf68 C3orf18 C5orf15 C6orf89 C8orf76 CABLES1 CAMKMT CAPZA1 CAPZB CASP8 CBR1 CCDC12 CCDC32 CCDC90B CCDC91 CCNA2 CCNB1 CCND1 CCNDBP1 CCNE1 CCNE2 CCNG1 CCT3 CCT7 CCT8 CCZ1 CD83 CDC25A CDC26 CDC42EP4 CDCA7 CDS2 CDYL CEBPB CELSR1 CENPP CEP104 CEP164 CFAP298 CHCHD1 CHD1L CHD4 CHEK2 CHMP7 CHORDC1 CHST11 CHTOP CITED2 CKAP4 CLASP1 CLDN23 CLEC2D CMSS1 CMTM3 CNIH1 CNNM4 CNOT11 CNOT8 COA8 COG8 COMMD8 COX16 CRIPT CRTAP CRYZ CSRNP2 CTCF CTDP1 CTNNA1 CWC15 CWF19L1 CXADR CXCL1 CXCL2 CXCL8 CXCR4 CXXC5 CYCS CYFIP1 CYRIB DAG1 DAPK3 DARS2 DCAF7 DDIT4 DDX10 DDX17 DDX23 DDX31 DELE1 DENND2B DENND5B DERL1 DEXI DHCR24 DIAPH1 DIDO1 DNAJB6 DNAJB9 DNAJC10 DNAJC14 DNAJC9 DNMT3A DOK4 DPYSL2 DRG1 DSTNP4 DSTYK DUS4L DUSP1 DUSP3 DUSP5 DUSP6 DUT DYNLT3 DYRK3 E2F7 EAF1 EBNA1BP2 ECE1 ECI2 EED EFCAB11 EFTUD2 EHMT1 EIF1AD EIF1AX EIF1B EIF2AK1 EIF2B3 EIF3B EIF4E EIF4G1 EIF4H ELAVL1 ELMO2 ELOA ELOVL5 EMC1 EMC8 EPAS1 EPB41L1 EPCAM EPDR1 EPHX4 ERG28 ESRP2 ETS2 EVA1C EVC EXOSC2 EXOSC3 EXOSC9 EXT2 F11R FAIM FAM120A FAM133B FAM220A FAM32A FAM43A FANCF FANCL FASTKD2 FBH1 FBXO22 FBXO42 FBXO46 FBXO9 FEN1 FFAR4 FGFR1OP2 FHL1 FKBP1A FKBP4 FOSL2 FOXA1 FOXE1 FOXF1 FOXF2 FOXL1 FOXQ1 FRAT2 FUBP3 FUCA2 FYN FZD10 G0S2 GABARAPL1 GALM GART GAS1 GDAP2 GFPT2 GGCX GLE1 GLRX5 GLUD1 GLUD2 GLUL GNA12 GNL3 GOLGA3 GORASP2 GPN1 GPR156 GRAMD1B GRAMD4 GSDME GSE1 GSTA4 GTF2A2 GTF2IRD1 GTF3C1 GTPBP2 GZF1 HADH HADHB HARS2 HASPIN HAUS2 HAUS8 HDGFL3 HECTD4 HEG1 HERC2 HK1 HKDC1 HMG20A HMGB2 HNRNPC HNRNPF HNRNPUL1 HOXA11 HOXB3 HOXB6 HOXB7 HOXC13 HOXC4 HPRT1 HS6ST1 HSBP1 HSD17B7 HTATIP2 ID1 IFNGR1 IFT46 IGF2BP1 IGSF3 IL10RB IL17RB IL1A ILF3 IMP3 IMPA1 ING2 ING3 INIP INPP4A INPP5A INSIG1 INTS4 IPPK IQCE IRF2 IRF2BP2 IRF2BPL ISCA1 ISCA2 ITM2B JOSD1 KANK2 KANSL2 KANSL3 KAT7 KBTBD4 KCNMB4 KCTD15 KDELR2 KDELR3 KDM1A KDM2A KIAA0319L KIAA1191 KIAA1671 KIF2C KIFAP3 KLC1 KLF10 KLF13 KLF5 KMT5A KNOP1 KPNA6 KRCC1 KRR1 KRT15 KRTAP19-1 KRTAP3-3 LAPTM4B LARP1 LARP6 LARS2 LCMT2 LDHA LDHB LETMD1 LIMD1 LITAF LIX1L LMNTD1 LMO4 LMTK2 LOC389831 LPAR5 LPCAT1 LRIF1 LRRC28 LRRC59 LRRC8A LSM14B LTAP1 LYPLA1 LZIC M1AP M6PR MACROH2A1 MADD MAGEL2 MAML1 MAMLD1 MAOB MAP1LC3BP1 MAP2K1 MAP4 MAPK14 MAPKAP1 MARCKS MAVS MBD1 MCCC2 MCFD2 MCM4 MCTS1 MCU MCUB MDH1 MEAF6 MEAK7 MED12 MED8 MELK MEMO1 METTL13 METTL25 METTL5 METTL9 MFN2 MFSD2A MGAT2 MICAL3 MIDEAS MIDN MIEF1 MITD1 MLEC MLKL MNAT1 MORC2 MORF4L2 MOSPD1 MPC1 MPLKIP MPP1 MPPE1 MPRIP MR1 MREG MRFAP1 MRPL19 MRPL3 MRPL30 MRPL32 MRPL9 MRPS27 MRPS5 MSANTD3 MSL1 MSL3 MSMO1 MT-ATP6 MT-CO1 MT-CO2 MT-CO3 MT-CYB MT-ND1 MT-ND2 MT-ND4 MT-ND4L MT-ND5 MT-ND6 MTCL1 MTHFD1L MTMR1 MTPN MXI1 MYC MYCBP2 MYH9 MYO18A NAP1L4 NAT10 NAV2 NCAPD2 NCK1 NCOA5 NDC80 NDUFAF2 NDUFAF5 NDUFAF6 NECAP2 NEK6 NELFCD NF1 NFKB1 NFKBIA NGDN NIF3L1 NIFK NMI NOL4L NOMO1 NOTCH2 NPAS2 NPIPB15 NPIPB5 NPIPB9 NPM1 NPTX1 NQO1 NR4A2 NREP NSD1 NSUN4 NTN4 NUAK1 NUAK2 NUDC NUMBL NUP188 NUP43 NUP54 OARD1 ODC1 ODF2 OLFM1 OLFML2A OSER1 OTUD6B OTUD7A OTX1 PACRGL PACSIN2 PAFAH1B2 PAIP1 PAIP2 PAK1IP1 PALLD PAPSS2 PARP1 PARVA PBK PBX2 PCBP2 PCDHB11 PCLAF PDCD2 PDCD7 PDE1A PDE4A PDE6D PDGFA PDIA3 PDIA5 PDK3 PDPR PEDS1 PEX14 PGK1 PHACTR4 PHAF1 PHC1 PHF12 PHF13 PHF2 PHF8 PHTF1 PHYH PIGV PIK3CD PIM1 PIP4K2B PITPNB PITX1 PJA1 PLAA PLEKHA2 PMAIP1 PMEPA1 PNO1 PNP PNPLA8 PNRC1 POFUT4 POGK POLE3 POLR1A POLR1C POLR1D POLR2D POLR3A POLR3E POP4 PPARG PPCS PPIC PPIP5K1 PPL PPME1 PPP1R10 PPP1R26 PPP2R5A PPP3R1 PPP4R1 PRAME PRDX6 PREX1 PRIM2 PRKCD PRMT2 PRPF31 PRPF4 PRPS1 PRPSAP2 PRUNE1 PRXL2A PSAT1 PSMA3 PSMA4 PSMA5 PSMA6 PSMB1 PSMD10 PSMD12 PSMD13 PSMF1 PTAR1 PTGR2 PTGS1 PTP4A1 PTPMT1 PTPN1 PTTG1IP PUM1 RAB2B RAB40B RAB5B RAD1 RAD51AP1 RAP1A RASGEF1A RASSF5 RBBP4 RBM20 RBM22 RBM23 RBM33 RBM34 RBM48 RBMX RBMX2 RBPMS2 RC3H1 RCAN1 RCAN3 RCC2 RCN1 RCOR3 RERE RFC2 RFC4 RFWD3 RFX5 RGP1 RILPL1 RIPK2 RIPK4 RMI2 RNASEH1 RNF114 RNF130 RNF149 RNF185 RNF26 RNF34 RNF41 RNF44 RO60 ROR2 RPIA RPRD2 RRAGA RRAS2 RRBP1 RREB1 RRP15 RRP36 RSAD1 RTCB RTL6 RTN3 RTN4IP1 RUBCN RUFY1 RUMY4 SAC3D1 SAFB SAP130 SARNP SCAF4 SCD5 SCN1B SCO1 SDHAF2 SDHD SEC13 SEC16A SEC61A1 SEL1L3 SEPHS2 SERP1 SETD1B SETD5 SETDB1 SF3B2 SF3B3 SFT2D3 SFXN4 SH3BP4 SH3BP5 SH3GLB1 SH3PXD2A SIAE SIAH1 SIAH2 SIGLEC7 SIK1 SIK2 SIRAL1 SKIC8 SLC17A5 SLC25A13 SLC35E1 SLC35E2B SLC35F3 SLC36A1 SLC38A2 SLC46A1 SLC6A6 SLC7A1 SLF1 SLITRK1 SMAD4 SMAD6 SMAD7 SMG8 SMNDC1 SMS SNAPIN SND1 SNRNP27 SNRNP35 SNRNP40 SNX12 SNX27 SNX3 SPCS2 SPRED2 SPRING1 SPRY2 SPRY4 SPTAN1 SPTSSA SRPRB SRRM1 SRRM2 SRSF4 SRSF5 SS18L2 SSBP2 SSBP3 SSR1 SSR3 STAC STARD7 STAT3 STIMATE STK24 STK38 STK40 STMN1 STOM STRADB STRIP1 STX3 STXBP1 SUCLG1 SUMO3 SUN1 SYT12 TACSTD2 TANK TBC1D1 TBC1D7 TBC1D9B TBL1X TBPL1 TBX3 TCEAL8 TCEAL9 TCF20 TCF3 TCOF1 TCTN2 TENT4A TFB1M TFDP1 TGIF1 THOC7 TIAL1 TIMM17A TIMM9 TIPIN TIRAP TLCD3A TLE3 TM2D2 TM7SF3 TM9SF2 TMA16 TMBIM6 TMEM121 TMEM164 TMEM185B TMEM186 TMEM187 TMEM203 TMEM230 TMEM43 TMEM45A TNFAIP3 TNFRSF10B TNFRSF21 TNIP1 TNS2 TOB1 TOB2 TOM1L2 TP53RK TPD52L1 TPM3 TPPP TPX2 TRAFD1 TRERF1 TRIAP1 TRIM4 TRIO TRMT10C TSFM TSPAN14 TSPYL1 TSPYL6 TTC23 TTC4 TTI1 TTK TUBA1B TXNDC12 TXNDC5 TYMS U2AF1 UBALD2 UBAP1 UBAP2L UBC UBE2D3 UBE2Q1 UBE2R2 UBE2Z UBE3C UBFD1 UBQLN2 UBQLN4 UBR7 UFD1 UMPS UNC13A UQCC4 URB2 USP12 USP22 USP27X USP39 UTP11 UTP14A UTP18 VAMP3 VAMP4 VAPA VASN VDAC1 VEGFC VGLL1 VIM VMP1 VPS26B VPS33A VPS53 WARS1 WDR12 WDR45B WDR59 WDR91 WIPF2 WIPI2 WLS WSB2 WWC3 WWP2 XAGE1B XBP1 XPNPEP1 XPNPEP3 XPO1 XPO5 XPO6 XYLT2 YIPF1 YRDC YTHDF2 YWHAH YWHAQ ZBED4 ZBTB7C ZCCHC17 ZDHHC3 ZDHHC7 ZFHX3 ZFP36L1 ZFP64 ZIC2 ZMIZ1 ZMYM3 ZNF101 ZNF132 ZNF142 ZNF157 ZNF16 ZNF232 ZNF362 ZNF384 ZNF416 ZNF419 ZNF461 ZNF552 ZNF583 ZNF587B ZNF622 ZNF623 ZNF629 ZNF641 ZNF646 ZNF7 ZNF70 ZNF749 ZNF79 ZNF792 ZNF8 ZNF814 ZNFX1 ZSWIM3

Column: 12957_2017_Article_1194.nxml--mRNA
Caption: lncRNA analysis, we initially identified many candidate lncRNA and mRNA for validation. Seven lncRNAs (ENST0000057084**3**)  Characteristics of qRT-PCR mRNAsARCIL12RB1HSPA6STAT3PRPSAP1MCUURB2
Genes (7): ARC HSPA6 IL12RB1 MCU PRPSAP1 STAT3 URB2
